Paper: PMC11282680
Source: Rummagene, which extracts columns of genes from supplementary tables. Genes are given as human symbols even where the study used another organism, and not in the table's order.

Column: 40364_2024_Article_620.nxml-Table_3-VGSC_subtype
Genes (5): SCN10A, SCN1A, SCN5A, SCN8A, SCN9A

Column: 40364_2024_Article_620.nxml-Table_4-1
Genes (8): SCN10A, SCN1A, SCN2A, SCN3A, SCN4A, SCN5A, SCN8A, SCN9A
